Paper: PMC12302615
Gene lists read by software from the paper's tables and supplementary files (Rummagene). Names were converted to human gene symbols, whatever the organism studied; row order is not kept.

Column: ADVS-12-2500632-s004.xlsx-Proteins-Gene_Symbol
Genes (456): EIF2S1, FASTKD5, FXR2, CSNK1E, TOP3B, IARS1, H1-3, LYAR, RBM4B, GNL2, EEF1A1, S100A8, DDOST, SDAD1, SRSF10, ZFR, TCOF1, SMC3, HNRNPR, IMMT, ACADM, DHX8, RBM39, HNRNPK, ISYNA1, THRA, ERCC6, CSNK2A1, RPS8, DDX18, CLTC, RBBP7, SRPK2, FMR1, TRMT1L, DDX52, DDX41, MOGS, RTCB, LDHB, RPL10A, MRPS27, PPAN, RPL7A, PES1, RPS4X, DDX21, GATAD2A, KPNA3, CCT3, YBX3, LRPPRC, KIF2A, HADHB, CPSF6, DDX24, CTAGE8, RPL4, TUBA1B, EXOSC10, DRG1, NOP53, MOV10, CSDE1, DHX9, NOP58, CDK12, DDX55, QARS1, EBNA1BP2, DHX15, WBP11, BRIX1, DDX27, NPM1, MATR3, KRT5, PABPC4, SCAF8, SSR1, CLASP2, PHGDH, RBM34, CSE1L, ATAD3B, TUBB4B, HADHA, HSP90AB1, DNAJA2, MARK2, HSPA8, PPM1B, ZNF768, DHX37, RRP8, HSPA5, HNRNPD, CENPB, GCN1, KRT10, HSD17B12, RPS3, SRBD1, SF3B1, RBM15, ATP5F1A, MAP4, EIF2S3, FXR1, KPNA2, GEMIN4, MSH6, CKB, CPA5, HSP90B1, TOP2B, DIRAS2, HNRNPA1, HDAC1, MAGED2, IGF2BP2, KRT16, SRSF6, NOP2, SFPQ, RBM28, COPA, TOP2A, DCLRE1A, PIP, DNAJA3, LUC7L3, LUC7L2, TRA2B, SNRNP70, COPG2, RPL15, SAMHD1, PCNA, HNRNPM, RFC5, SLC25A5, KPRP, HDGFL2, ARHGEF2, SLC25A3, RRBP1, SETD4, TUFM, KIF23, KRT1, TRIM27, NOC4L, DDX5, RAE1, IRS4, TRIP13, RBM25, FBL, SSRP1, CEP170, PABPC1, PRKRA, LRRC59, CDK11A, DCST2, IGF2BP1, RUVBL1, RPS23, DDX20, NUP205, SART3, TUBB, NONO, COQ8A, LYZ, MAP7D1, SDC4, EEF2, GNG12, JUP, YTHDF2, G3BP2, POLRMT, RBM26, DNAJA1, TRIM26, TRMT2A, DDX28, UQCRC2, CPSF7, TCF25, TFB1M, PRPS2, CHTOP, HSPA9, DIMT1, PTCD3, RPL7, DDX10, SLC1A5, CSNK2A2, PSMD4, DSP, RPL8, DDX50, EMD, SRSF5, TUBB6, USP7, XRN2, TCP1, U2SURP, UTP18, RPL29, NKRF, NEMF, DKC1, CHD4, NVL, RPSA, RPL3, FLG2, RLIM, MAT2A, KRT14, DDX39A, RPL5, CDC5L, MAP4K4, SEC61A1, RPL23, EEF1G, PURA, GTF3C3, GAPDH, PHF6, AKAP17A, RUVBL2, MTREX, LAS1L, RSL1D1, KPNB1, TMPO, HNRNPH1, PRDX1, CAD, DNAJC10, WRN, ZNF692, PRPF38B, PPP1CA, HERC5, PWP1, FTSJ3, NAP1L1, GATAD2B, NUCLEOLIN, XPO1, POP1, PRPF19, THBS1, RBMX, STAU1, G3BP1, HSPD1, TIMM50, RFC4, CACNA1H, DISP1, MTA2, SCAF11, CHD3, XRN1, SLC25A13, RRS1, PAXBP1, SLC7A5, PCF11, UBA52, CCDC87, RPS3A, RFC1, NKAPL, SLC3A2, GTF3C2, DAAM1, AIFM1, PRPF40A, ALB, GNL3, U2AF1, GTPBP1, MTDH, HNRNPC, NOP14, RPL18, RPL13, RFC2, PDIA6, HRNR, ZC3HAV1, COPB1, SF3B2, DNAAF5, SRPK1, ALYREF, RBBP6, SLC25A6, TRIM28, STOML2, RPL19, SRSF2, ALDOA, ATP2A2, TEX10, SRSF1, RPF2, NIFK, SYNCRIP, ABCF1, RPLP0, POLDIP3, TUBB2A, PCBP2, ATP1A1, DLST, RPL6, TSR1, TBC1D10B, NOL9, RPN1, SF3B3, ANKZF1, KRT9, DDX47, IGF2BP3, BLM, KRT6B, ALDH1B1, PPM1G, SUPT16H, ATP13A4, HNRNPAB, U2AF2, SRP68, PTBP1, H1-10, FOXK1, CPXM2, TDG, RPL18A, AGL, CDC42EP1, ATP5F1B, KHDRBS1, PELP1, PRKDC, DDB1, YTHDC2, SDC2, ACAD11, MYBBP1A, POLD1, RCC2, MRPS22, HNRNPUL1, DCD, MTHFD1, ACTB, RPN2, MYH10, GPATCH4, PRRC2A, DHX33, NCLN, TNPO1, KL, SERBP1, XRCC5, GTPBP4, NOM1, STXBP2, RRP1B, NAT10, USP10, JPH3, ACAT1, KRT78, EPRS1, DDX1, CCT4, RRP1, RPS2, DDX46, PGAM5, USP39, SIKE1, GTF3C4, GPC4, NACA, PARP1, HNRNPA3, NDST2, TP53, DDX31, SRSF7, TUBB8, EXOSC9, CCDC8, RBBP4, HACD3, BOP1, MARS1, RPL14, DYNC1H1, SSB, A2ML1, PDIA3, EIF5B, TUBA1A, HNRNPA2B1, GCDH, SFXN1, HNRNPF, ZC3H15, RCL1, DDX17, GRSF1, RRP12, RPS6, PLBD2, TUBB4A, PCBP1, PUF60, PHF8, TOP1, DHCR7, PKM, MSANTD1, DDX54, ZNF512, GTF3C5, DHX30, DDX3X, EXOSC6, ILF3, PSIP1, ILF2, GTF3C1, SLC16A1, HSPA1B, METTL17, KRI1, RFC3, KRT2
